Paper: PMC8144412
Source: Rummagene, which extracts columns of genes from supplementary tables. Genes are given as human symbols even where the study used another organism, and not in the table's order.

Column: 41467_2021_23285_MOESM9_ESM.xlsx-Fig1-Fig_1a; 41467_2021_23285_MOESM9_ESM.xlsx-Fig3-Unnamed_7; 41467_2021_23285_MOESM9_ESM.xlsx-Extended_Fig4-Unnamed_1; 41467_2021_23285_MOESM9_ESM.xlsx-Extended_Fig10-Supplementary_Fig_10a; 41467_2021_23285_MOESM6_ESM.xlsx-Sheet1-Unnamed_1; and 2 more
Caption: Supplementary Data 3
Genes (5): ACLY FASN MMP12 PPARG SREBF1

Column: 41467_2021_23285_MOESM9_ESM.xlsx-Fig1-Unnamed_4
Genes (5): ACADM ACOX1 ECH1 EHHADH PPARA

Column: 41467_2021_23285_MOESM9_ESM.xlsx-Fig1-Unnamed_8
Genes (5): APOA1 APOB APOE CD36 FABP1
